Paper: PMC13694692
Gene lists read by software from the paper's tables and supplementary files (Rummagene). Names were converted to human gene symbols, whatever the organism studied; row order is not kept.

Column: 41467_2026_78897_MOESM1_ESM.pdf-18-Antigen
Genes (6): PTPRC CD19 NCAM1 CD8A CD4 FCGR3B
